Paper: PMC10641859
Source: Rummagene, which extracts columns of genes from supplementary tables. Genes are given as human symbols even where the study used another organism, and not in the table's order.

Column: CCADD-20-104.nxml--Unnamed_0
Caption: **3**  The results of molecular dockingTNFIL6TP53CASP3VEGFA
Genes (5): CASP3, IL6, TNF, TP53, VEGFA
